Paper: PMC11811099
Gene lists read by software from the paper's tables and supplementary files (Rummagene). Names were converted to human gene symbols, whatever the organism studied; row order is not kept.

Column: fphar-16-1499418.nxml-TABLE_2-Target_gene
Genes (15): MAPK3, HRAS, PIK3CA, HSP90AA1, AKT1, EP300, MAPK1, RELA, ESR1, TP53, STAT3, CREBBP, SRC, JUN, CTNNB1
